Gene lists read by software from the paper's tables and supplementary files (Rummagene). Names were converted to human gene symbols, whatever the organism studied; row order is not kept.

Genes (1609): ZNF232, ZNF517, OLIG2, PURG, FOXS1, ZBTB44, FOXR2, MTERF1, KDM5B, THYN1, ZNF682, ZNF415, HOXB3, MBD3, EOMES, TERF2, KLF6, FOXK2, NEUROG2, ZNF287, ZNF468, ZNF14, FOXF1, ZNF597, VAX2, RXRB, FOXN2, TET1, HMGA1, FOXC2, NFAT5, PRDM14, ZFP69, ZNF599, POU2AF1, NR2F6, ZNF7, ZNF654, HEY2, FOXA2, ZNF236, GTF2IRD2, ZFP92, HMX1, NR2C1, HOXC6, TET2, ZNF281, MYOG, FOXJ1, FOXA1, POU4F1, CCDC17, PAX6, CXXC1, MYB, ZNF75D, INSM1, HIC2, ALX1, FOXI2, ZNF354A, ZNF625, SOX7, HOXA4, ZNF266, AKAP8L, ZFP1, SOX10, ZNF793, ZXDC, RBCK1, OSR1, ZBTB33, ZNF423, ZNF417, ZNF229, PRDM12, CBLL2, ZNF524, ZNF320, MEIS3, ZNF114, ZNF805, ZNF514, ZNF575, ADNP2, TFCP2, LMX1B, ZNF263, ZNF490, TRAFD1, SHOX2, ZNF219, ZNF804A, SMAD4, ZNF395, ZNF69, ZNF775, ZBTB7B, THAP4, PCGF2, PPARD, PAX4, ZSCAN4, RORA, HOXD8, TERF1, NCOA1, FEV, ZNF486, STAT5B, BATF2, KLF4, AKAP8, ETV5, IRX6, YBX1, ZNF451, AR, IRX4, ZNF26, BCL11B, ZFP82, MXD3, FOXN4, FOXJ3, ASCL1, ZNF146, FOXO3, FOXL2, ZXDB, ZNF677, ZNF365, ZNF865, MZF1, ZNF354C, PCGF6, ZNF205, CDX1, ZNF525, ZNF501, FOXP3, ZC3H8, RREB1, HOXA13, BRF2, HES2, ZXDA, ZNF57, ZNF789, EGR3, ETV7, FEZF2, DUX4, MEOX2, MTERF3, MYOD1, PRRX1, ZNF529, GCM2, SEBOX, ZFP69B, BATF3, FOSL2, JAZF1, TIGD4, ZKSCAN8, LEF1, FOXE1, ZNF705A, ZNF347, RAX, ZNF707, HOXD4, HOXA5, PAX9, HOXB1, ZNF670, ZNF286A, AKNA, FOXD1, MBNL2, ZNF778, ZSCAN9, ZNF728, NANOG, ZNF665, ZBTB40, SP5, PHF21A, ZNF235, ARNT, NEUROG3, LHX3, TIGD2, OTX1, MEF2A, NRF1, ZNF605, HOXB6, NFIX, TFCP2L1, GLYR1, ZNF782, USF1, KLF8, E2F2, KLF7, ZNF282, KCMF1, E2F4, TET3, ZNF492, RUNX2, ZBTB35, PKNOX1, NR5A1, ZNF121, BACH2, ZNF660, SHOX, ZNF708, E2F1, ZNF764, ZNF254, SOX2, KLF10, ZFP64, ZNF528, POU5F1B, HBP1, ZNF683, SKI, FOXO1, ZNF700, ZNF711, DMRTA1, HMG20A, ZNF23, TIGD6, CASZ1, BARX2, BMAL1, ZNF816, CSRNP3, RAX2, ZNF586, MBD1, ZNF561, ZNF667, ZNF765, ZNF462, ELF5, BAZ2B, OTX2, RHOXF1, TEAD2, TGIF2LX, SNAI2, EBF4, FOSB, ARHGAP35, RFX8, ELF4, ZIC5, MEF2B, TCF7L2, ZNF101, SP9, PREB, GATA2, TIGD1, ZSCAN5B, GATA3, FLYWCH1, SREBF2, MXI1, ZNF536, ZNF699, PATZ1, MAFG, NR1H4, ATF3, SIX2, DZIP1, ZBTB25, ZNF678, THRA, ZNF227, ZNF275, CEBPA, NEUROD4, RBSN, TPRX1, ZNF576, DMRTA2, POU1F1, PBX4, MYF5, SNAI3, BACH1, ZNF391, ALX3, SIX3, FOXE3, ZNF257, ELK1, TBX2, HOXA6, ZNF224, DRAP1, ZNF136, ELK3, FOXD4L6, IKZF4, ZNF730, ZNF846, ZNF787, DMBX1, ZNF717, MBD4, ZNF630, ZNF672, ZNF510, ZNF518A, ZBTB8A, ZNF133, PPARA, SCAND3, REST, DBX2, ZNF750, DLX2, ZNF354B, ERG, NR2F2, THAP1, ASH1L, ZNF740, NFATC4, DEAF1, VSX1, TEAD3, KAT7, NAIF1, PGR, ATF7, STAT5A, ZNF724, ZNF844, DBX1, ZNF48, MYF6, DPF3, HNF4A, ARID3C, ZNF592, ZNF2, MESP2, SIX5, ZFP62, ZNF180, NEUROG1, HSFX1, PRDM13, SETBP1, ZFHX2, ATOH1, ZNF165, HOXA10, ZFP30, DMRTC2, ZNF721, SOX14, YY2, ELF2, KCNIP3, ZSCAN5A, ZNF852, HOXA2, AHRR, USF3, ESR1, GMEB1, ZNF835, HINFP, OVOL3, THAP8, YY1, FOXD4L4, ZNF550, ATF6, ZNF845, MIXL1, JRK, ZNF484, ZNF706, ZNF442, ZNF503, SPIC, PBX1, ZNF197, FOXK1, CRX, IKZF2, ZNF222, NR6A1, ZNF16, HELT, RBPJ, ZNF530, POU6F2, PAX3, ZNF579, POU2F3, TLX3, ZNF583, NFE2L2, HIF1A, ZBTB37, ZKSCAN3, NR1I2, TLX2, POU5F1, ZNF705D, SPZ1, ZNF416, ZNF534, PLAGL1, ZNF317, ZGPAT, ETV3L, SATB1, VEZF1, ZNF644, PIN1, TFAP2E, TCF3, TBX19, NME2, FOXO6, GTF2IRD2B, NR4A3, HOXA7, HMGA2, HSF5, ZEB2, CC2D1A, ZNF264, ZNF768, FOXJ2, ZNF850, ZNF436, POU3F4, MYRF, MSC, BHLHE41, TBX6, NFATC3, ARID3B, HES7, ZNF540, ZNF821, ZNF512, ZKSCAN7, ZZZ3, SIX6, ZNF71, ZNF549, FOXR1, KLF17, SIM2, ZNF726, MTERF2, ZNF563, FOXB1, PRDM9, ZNF143, MYRFL, ZNF574, ZNF470, ZNF480, SOHLH2, ZNF280D, CENPA, ZNF799, ZSCAN25, ZNF292, AIRE, TBR1, ZNF684, CDC5L, MSANTD1, HOXB9, ZNF485, ZNF710, ZNF45, E2F5, ARNT2, LHX6, GATAD2B, PROX1, NR3C1, ZNF668, TOPORS, ZBTB49, GATA4, GATA6, CREB3L4, ZNF600, E2F7, FOXB2, IKZF1, JUND, ZIK1, HOXD11, GMEB2, ZNF397, LEUTX, KDM2B, LIN28B, ATF6B, ZNF836, SLC2A4RG, MTF2, TFDP1, ZBTB5, ZNF681, NR1D1, SNAI1, ZIC2, ZNF556, ZNF496, ZNF117, IRF9, HOXD3, CDX4, SOX6, ZNF766, TBX22, SP6, ZSCAN20, ANKZF1, ELK4, NFYC, ZNF543, IRF7, ZFP28, PKNOX2, ZNF443, BARHL2, LCORL, PRDM2, ZNF157, SOX12, PBX2, IRF5, WIZ, RFX7, DLX4, FOSL1, ZNF783, BBX, MYT1L, VDR, BMAL2, DMRT1, OVOL2, ZFP42, ETV2, ZBTB46, ZNF276, ZNF445, LHX1, ZNF277, ZNF808, CPXCR1, E2F8, ZNF880, NR2E3, ZNF33B, ZNF155, SOX13, ZNF615, DNMT1, NFYB, TIGD7, ZNF655, NANOGP8, ZFP2, TRERF1, ZNF571, MITF, CIC, ZNF396, ZSCAN2, DLX3, BCL6B, CAMTA1, ZBED3, NEUROD6, ZBTB38, ZKSCAN2, RFX6, MYPOP, ZNF433, SOX1, ZNF419, ZNF382, TCF12, YBX2, NFATC1, DR1, KLF11, SOX5, HAND2, NR1H3, TERB1, FEZF1, ZNF28, ZNF674, NFIC, SP110, HOXB4, GPBP1, NFKB2, ESR2, ZNF646, LBX2, BATF, SOX11, ZSCAN12, GLIS3, ZNF675, ATF2, ATF1, SKOR2, ZNF66, PAX7, PDX1, ZNF469, E4F1, EGR4, MEIS1, ZBTB9, ZBTB17, ZNF398, ZNF169, GTF3A, ZNF467, STAT1, PRMT3, ZNF184, PRDM15, HLF, ZNF408, ZNF613, ZNF746, RORC, ZNF37A, ZNF883, ZNF154, CREB1, RHOXF2, CREB5, HLX, ZNF639, ZNF441, ZNF500, TBX18, ZNF875, ZNF512B, ZNF181, GLI3, ZNF428, ZNF367, ZNF202, ZNF502, ZNF77, ZNF626, BNC1, CREB3L3, ESX1, GFI1B, ZNF350, ZNF124, ARID2, ZNF385D, TGIF1, TBP, PAX5, ZNF624, KMT2A, CEBPD, HIVEP3, ZSCAN21, GLIS1, HNF1A, TSHZ2, ZNF471, DOT1L, FOXL1, ARID3A, ZNF714, ZNF695, ZNF780B, HSF2, ZNF319, ZFPM1, TFAP2D, KLF12, ZNF410, SRY, ZNF830, TCF15, LBX1, ZNF687, BNC2, ZNF91, PRDM5, MECOM, ZNF324B, ZNF223, SKIL, SCRT1, ZFP90, NR4A2, FOXA3, ZBTB4, FOS, MXD1, STAT4, ZNF554, ZNF584, HOXB7, ZSCAN22, ZBTB32, RBPJL, ZNF648, ZNF679, ARX, ZNF607, MLX, PHF20, TBX20, ZFY, ZNF691, ZNF256, ZNF737, GTF2I, PROX2, ZBTB45, TBX1, CREBZF, NR1D2, ZNF177, SMAD9, DPF1, ZNF747, ZNF92, ZNF692, ZNF616, ASCL3, FOXH1, HOXC10, ZNF449, ZNF267, POU2F1, WT1, EHF, HOXC5, ELF1, PAX1, ZNF438, TFEC, ZNF81, NR0B1, NR3C2, MSGN1, EVX2, ZNF800, ZNF837, TAL1, SP8, ZSCAN16, GSX2, HOXA9, HEYL, ZNF80, ZNF784, ZNF716, ZNF580, MEF2C, ONECUT2, FOXI1, ZNF134, EBF3, ZNF280C, SOHLH1, ZNF697, HES6, ZNF888, ZNF160, ZIM3, ZNF76, MAF, ZNF709, ZNF777, ATOH7, LHX5, AEBP1, ZNF420, ZBTB26, ZNF611, ZNF559, ZNF460, ZNF425, GLI4, SP3, HOXA3, HIC1, ZEB1, ZBTB7C, HOXA1, MAFA, ZNF792, IRF1, ZHX2, ZNF705G, CREB3, NFIA, SIX4, ZNF814, MYSM1, SALL1, IRF6, ZNF300, PURB, IRX3, ZBTB43, KLF5, ZNF461, NEUROD2, ZNF703, MYCN, ZBTB21, UNCX, ZNF732, TFE3, RFX3, KDM2A, FOXP2, TBX10, ZNF385A, ZNF440, ZNF260, ZNF770, NCOA3, KMT2B, ZNF85, HOXC8, ATMIN, IRX2, AHCTF1, CDX2, ZNF662, SP100, GBX2, ADNP, TIGD5, ZNF132, ZIC3, ZNF234, GATAD2A, SATB2, NOTO, ZNF444, SAFB, ZNF567, FOXC1, ZNF226, HMX3, NKRF, OSR2, REXO4, ZNF33A, ZNF776, GTF2B, ZNF671, ZNF304, ZNF221, ZNF606, EMX2, ARGFX, CEBPG, ZNF174, ZNF557, ZBTB18, ZFP37, TRPS1, HOXB13, ZNF429, ZBTB16, INSM2, CTCF, ZNF334, LHX2, TWIST1, MNX1, ZSCAN18, L3MBTL3, HSF1, CREB3L2, ZBTB6, CHAMP1, ZNF239, HAND1, HMX2, POU3F3, SP1, MAFK, SPDEF, CREBL2, EMX1, MKX, BHLHE23, NR2C2, ZNF689, CXXC5, FOXO4, ZNF587, E2F3, DACH2, TBX5, HOXC13, SCMH1, FOXN3, ZNF669, JUN, FLI1, FOXD4L5, ZBED6, ZNF786, NFATC2, KLF15, MBD2, ZNF628, RFX4, BHLHE40, VSX2, ZNF680, MAFB, ZNF736, ZNF558, ATF4, ZNF544, ZNF148, SNAPC2, ALX4, ZBED5, ZNF562, ZNF142, ZNF521, HSFY2, DNTTIP1, JUNB, RBAK, ZNF213, TCF7L1, ZNF331, KIN, ZNF727, ZNF516, CTCFL, STAT2, EBF1, ZNF761, PRDM4, MTF1, ZFX, ZNF705B, TFAP2A, EPAS1, POU3F2, CBX2, ZNF595, ZNF135, MYT1, NFIL3, ZBTB24, ZNF619, RELB, MSANTD3, POU5F2, POU4F3, ZNF526, SOX15, THAP12, HMGN3, SOX8, LTF, TLX1, MYBL1, BSX, ZFHX3, ZNF211, ZNF430, EBF2, NEUROD1, MYBL2, SGSM2, ZNF296, CGGBP1, ZNF385B, ZNF366, ZNF207, PITX3, ZSCAN29, ZKSCAN5, TIGD3, BHLHE22, GRHL1, REPIN1, ZKSCAN1, GFI1, ETV4, ZNF79, IRX5, PRRX2, CUX1, HOXC11, MEF2D, CSRNP2, ZNF302, ZNF195, ZKSCAN4, MXD4, ZSCAN10, NR1H2, ZNF225, ZNF250, UBP1, LHX9, SPEN, MAFF, POU3F1, ZNF358, ZNF609, FOXM1, NPAS3, GLI1, ZNF658, ZFP41, ZNF771, ZNF829, ZNF598, ZNF621, HOXD12, SCRT2, ZNF311, ZNF560, ISL2, REL, ZNF785, L3MBTL1, ZNF791, XBP1, JRKL, TBPL1, ZNF112, TCF23, ZNF233, DMRT3, POU6F1, HOXD9, PRDM6, TFAP2B, ZNF362, SOX21, FOXD3, SALL3, ZBTB12, TEAD1, ZNF285, ZNF99, HNF1B, LIN54, FOXN1, ZNF718, NFE2L3, ATOH8, ZBED2, MLXIP, ZNF30, ZNF407, TBXT, EGR1, CENPS, FOXD4L1, SREBF1, ZNF454, PLAG1, ZBTB39, CENPT, NRL, GATA1, RORB, NFKB1, KLF2, GLI2, ZSCAN26, THAP10, SMAD1, ZNF346, ZNF547, ZNF212, BPTF, TFAP2C, ZBTB1, ZNF749, TFDP2, TBX4, ZNF280B, NR2E1, PHOX2A, ZNF488, ZNF546, ZIM2, ZNF343, ZNF618, GLIS2, ZFP57, HSFY1, ZNF552, ZNF831, FOXI3, PTF1A, HSFX2, ZNF813, HOXB5, TCF4, AHR, HESX1, BARHL1, ZNF614, HES3, ERF, ZNF581, TSHZ1, IKZF5, ZNF507, FOXD4, ZNF208, ZNF573, ZNF345, ZNF253, NHLH1, PRDM1, ZNF610, DMRTB1, OTP, VAX1, NHLH2, DUXA, RELA, MGA, ZNF713, ZNF324, THAP11, ZNF577, THAP2, MEOX1, ZNF75A, HMG20B, ZNF774, JDP2, SMAD3, TP53, ZSCAN32, ZNF385C, ZNF623, ZNF474, ZNF570, ZNF182, ZNF138, MNT, SOX18, ZNF34, FOXP4, TAL2, ZNF335, EN2, PITX1, SMYD3, ASCL4, ZNF322, TFEB, RLF, PURA, ZNF70, BCL11A, ETS2, ZNF532, LMX1A, ZNF696, DMRT2, CLOCK, ESRRB, PA2G4, ZNF513, RUNX3, FIGLA, ZNF568, ZNF479, ISX, HOXD1, IRF3, HOXD13, SOX3, NCOA2, ZNF860, CREM, PRDM10, ARID5B, ZNF200, TSHZ3, GSC, NFIB, SNAPC5, GCM1, ZBTB22, FOXD4L3, ZNF12, CEBPB, ZBTB47, GLMP, ZNF214, SCX, THAP7, PLSCR1, ZUP1, SP7, LIN28A, SIM1, ZBTB11, ZNF341, ZNF790, TGIF2, ZNF551, YBX3, ASCL5, ZNF394, ETV6, POU4F2, ZNF491, STAT3, EVX1, ZNF564, SETDB2, PRR12, ZNF3, ZNF804B, ZNF326, NPAS4, ZNF248, ZNF251, SP140, ZNF93, IRF8, ARID5A, ZNF823, PHOX2B, POU2F2, ZNF841, BARX1, ZNF25, RARB, MYC, TCF20, SAFB2, MSANTD4, ZSCAN5C, ZNF843, PEG3, IRF4, ZNF473, ZNF506, ONECUT1, ZNF439, ZNF652, PRDM16, GTF2IRD1, ZBTB8B, ETV1, TWIST2, ZNF511, NR1I3, PAX2, HES5, RARA, KLF3, ZBTB34, ZNF641, CARF, MTERF4, SPIB, DLX6, EN1, HIVEP2, ZNF333, GSC2, ZNF572, ISL1, BCL6, ZNF596, SALL4, OVOL1, IKZF3, ZNF100, GZF1, ZNF274, ESRRG, ZBTB20, GATA5, TFDP3, TP63, NR4A1, BHLHA9, ZNF215, HOXB8, FOXD2, ZNF578, TEAD4, TBX21, CUX2, ZFP3, CEBPE, NR2F1, HNF4G, TEF, BHLHA15, HHEX, ZBTB42, KLF13, ZNF541, ZHX3, ZNF329, FOXF2, ZNF566, ZNF10, CSRNP1, DACH1, ZNF497, KLF9, MSX1, ZNF878, ELF3, RAG1, PLAGL2, ZNF519, HOXB2, ZNF90, CXXC4, ZNF653, ZNF84, PROP1, ZNF22, PPARG, RHOXF2B, PHF1, SALL2, KLF14, FOXQ1, ZNF704, ZGLP1, TGIF2LY, HDX, ASCL2, CPEB1, STAT6, EGR2, NOBOX, ETV3, HES1, HSF4, ZNF891, ZNF587B, ZNF582, TBX15, ZNF555, THAP9, ZNF268, ZNF569, ZNF853, RUNX1, ZBED11, ZNF483, ZIC4, HOXA11, ZNF318, TP73, HOXC9, SRF, IRF2, CHCHD3, ZFHX4, ZBTB7A, ZBTB41, ZNF217, ZNF32, ZNF431, HOMEZ, SKOR1, MESP1, ZNF283, ZNF432, BAZ2A, ZNF688, ZNF383, TCF7, RFX5, ZBTB14, RARG, SP140L, ZNF414, ZNF284, ZNF20, NFYA, ZNF620, ZNF487, THAP3, GSX1, ZNF280A, ZNF230, PITX2, FERD3L, KLF16, ETS1, ZNF879, HES4, ZNF18, ZNF273, CENPX, MYNN, AHDC1, ZNF589, EEA1, ZNF446, FOXG1, ZNF594, ZNF189, HOXD10, ZNF404, GABPA, TCFL5, ZNF608, ZNF107, HEY1, ZNF763, ZNF664, DMTF1, NPAS1, ZNF649, NANOGNB, ZNF676, ZNF19, HIF3A, ZIC1, ZNF175, MBD6, ZBED1, TSC22D1, NPAS2, ZNF493, USF2, ZNF24, DBP, ZSCAN1, DRGX, VENTX, MECP2, MLXIPL, ZNF8, ZNF43, ZNF585B, TBX3, OLIG1, THAP5, HIVEP1, ZNF701, ZNF98, ZNF316, GPBP1L1, ZNF337, FOXP1, TCF24, FBXL19, NFE2L1, SMAD5, E2F6, ANHX, ZNF565, TCF21, ZNF17, TBPL2, SETDB1, AEBP2, XPA, SON, SOX9, ZBTB2, ZFP91, IRX1, MSX2, SRCAP, RXRG, SP4, NFE2, ZNF426, ZNF41, HOXC4, HOXC12, ZNF585A, ZNF629, PAX8, GRHL3, DDIT3, DLX1, ZBED4, ZNF44, L3MBTL4, ZMAT4, ZNF780A, RFX1, SOX17, ZNF729, TTF1, MYCL, ZSCAN23, ZFPM2, ST18, ZNF627, SNAPC4, HMBOX1, ZNF140, ZNF827, THRB, POGK, ZNF418, ESRRA, ZSCAN30, THAP6, DPRX, PRDM8, SOX30, ZSCAN31, LHX8, ZFP14, ZFAT, TFAP4, GBX1, NR5A2, SOX4, SPI1, LYL1, TMF1, MAZ, NFX1, ZNF518B, ZNF83, ZNF773, CAMTA2, NFXL1, ZBTB10, ZNF548, GRHL2, CEBPZ, NACC2, SCML4, SIX1, DLX5, ZNF772, CREB3L1, ZNF141, MAX, ZBTB3, ZMAT1, PBX3, LHX4, LCOR, ZHX1, FIZ1, ZNF35, ZBTB48, ATF5, ZNF74, CENPB, OLIG3, KLF1, ONECUT3, SP2, FAM170A, RXRA, ZNF384, MEIS2, RFX2, ZNF527, ZNF735
Column: Table1.XLSX-Sup_Table_5_ChEA-TF
Caption: Click here for additional data file

Genes (72): HNF4A, RUNX1, CREB1, HNF1B, SRF, INSM1, NR3C1, ELK1, RREB1, NHLH1, SRY, GABPA, NFYA, IRF2, ZNF354C, TEAD1, RXRA, HNF1A, CTCF, SOX9, PPARG, FEV, TBXT, SPIB, FOXO3, NR1H2, YY1, USF1, ESR1, REL, PLAG1, ZEB1, NFATC2, ARID3A, MZF1, EBF1, MAX, SPI1, ESR2, SP1, HLF, ELK4, NFIL3, CEBPA, RELA, NFKB1, HOXA5, IRF1, JUN, EWSR1, TAL1, NR2F1, STAT1, TBP, NFIC, REST, RORA, FOXD1, NR4A2, PBX1, NFE2L2, FOXA1, ELF5, MEF2A, HINFP, MYC, TP53, FOXF2, HIF1A, FOXI1, E2F1, NKX3-1
Column: Table1.XLSX-Sup_Table_6_Opossum-TF_Name
Caption: Click here for additional data file

Paper: PMC8599966
